Gene lists read by software from the paper's tables and supplementary files (Rummagene). Names were converted to human gene symbols, whatever the organism studied; row order is not kept.

Genes (816): ACOT1 OTUD4 KCNS3 SLFN12L LANCL1 LPAR1 VWF SH3BGRL2 MFAP4 ANK3 STAT2 SMC4 IFI16 NDUFB7 CSPG4 FOSL1 TXK ARL3 SDCBP TNFRSF1B PSD4 RAMP1 SPOCK2 RIGI RGPD2 SMIM14 RELA SLC7A1 MGP ANKRD28 ASPN RCAN1 PFN2 CORO1B CLIC2 DPP4 UPP1 REEP3 RASL11B NPC1 TTLL7 MAP2K3 OR4B1 ICAM4 SOD3 KLHL42 IL32 SASH1 EFNB2 DPH6 CCDC9B BCOR LSG1 KBTBD2 ELOB RARRES2 TARP FLI1 CPXM1 NEDD9 SAMSN1 TCEAL3 MET TMEM200A CD2 ECM2 POU2F2 RAB31 FBXL22 LAMB1 ANGPTL1 MAP3K7CL PDGFRA EFHD1 AKAP6 FRZB TPPP3 SGPP2 FXYD5 LDHB THYN1 CCDC8 ETS1 HOXA11 STON1 CXCL2 KDM6B SMAD7 BGN BMP2 ISLR PCDH17 REL RASL12 EPHA2 YES1 ARL4C CSKMT ICAM1 ZBTB5 MFHAS1 SULT1C4 NEGR1 CD247 TFPI2 CD59 ACKR1 HS6ST1 FARSB JAZF1 SOX7 C16orf54 TNFSF10 F2R MAP3K8 CRYZ IGF1 PLCE1 DUSP4 KCNMA1 CTSF FZD6 SEMA4A ACVR1B ADAMTS4 TPM1 RASSF5 ARHGEF6 AGTR2 TP53BP2 TNFRSF11B RNF19B CCRL2 CHIC2 PRDX3 ARHGDIB OLFML3 TBX21 ACTA2 CBLB SACK1G CYYR1 DSTN NOL4L ARHGAP31 MAP3K20 PDE4B KCNG1 TM4SF18 NENF TSPAN2 USP36 PLCXD2 FAM171A1 TNFAIP1 WNT5A LACTB ESD TCAF2 ZC3HAV1 FAM25A PALLD SH3BGR SPRY1 SLC9B2 RRAS RNF166 PATL1 CD53 HLA-B FGR S1PR1 ZBED11 SNUPN SH2D1A BAG2 PLCL1 IKZF3 GATA3 UQCRB GDF7 PANK2 PARK7 DENND4A NUSAP1 SELP CXCL1 SIRT7 EMP1 CEBPG EFHD2 CEMIP2 NOP14 PTRHD1 RGS22 TCF23 RSPO3 SELPLG MYRIP COA5 STX2 NFATC2 SNX7 SH3BGRL LGALS3BP MYCT1 GOLGA8J GBP4 SH2D2A EDN1 TNS1 FAT1 CRY1 CNRIP1 CLEC2B TNFRSF10B PDZRN3 ABCA2 STK17B TIFA B3GNT5 MAP4K1 MKX BCR ZBTB47 PDE7A MX1 DIO2 PTGFR CXCL14 CETN2 PHB1 SLC25A32 PECAM1 LYZ SELE TGFBI APOD PRKD2 TM4SF1 FLNA CCDC3 TCF7 CRYAB PLSCR1 PDGFRL SLA2 PLEKHM1 TCEAL4 DENND2D SLC43A2 CLIP3 STBD1 SEMA5A CGAS RCN3 CCL21 PIGK FBLIM1 IL6 LCP1 PLN ARHGAP45 HGF CAP2 ANKRD42 GLRX KRT86 TBX18 DLC1 LRRC4 IL18R1 CCDC88C DNMBP PNP HAS2 CALD1 TFIP11 DACT3 UBXN10 ZSWIM6 ATPAF1 TAF4B SLCO4A1 CRYBG1 CARD11 CRHBP PRX SNTA1 DPP6 PROX1 RANBP3L MPZL3 DEF6 SPRY4 ADGRG1 KIT ARHGEF25 DDX56 CXCR6 GPR174 OAS2 PPRC1 CENPF CXCR4 SLC6A6 SPON1 FNIP2 HMOX1 AHR ARHGAP25 FXYD6 SCRG1 TBC1D30 NRN1 ELF1 ATP5MC1 PRKX HMCES RALGDS ATRNL1 JMJD1C PIK3CD H4C1 ITGAL COPS7A GIMAP7 SPAG1 ZNF608 CSRP1 HIF1A HADH PDZD11 LDLR CEACAM19 POLI PTGS2 CHRDL1 PLAC9 TEAD4 CD160 LGR5 PLEKHB2 ADAM8 MOXD1 FBLN5 PIK3CG ZNF185 ANGPT1 HIBADH CA12 FRK FLT1 SCHIP1 ZNF551 NDP HIVEP2 PLEKHO2 NKX3-1 TSLP IL27RA IL4R CCND1 CDH6 HLX CCR6 KANK2 STXBP2 ADGRG3 CAPS2 LMOD1 ITPRIP ELF4 CD55 NFKB1 EPDR1 SGCB KLRC1 PRELP NUP210 ZNF324 SUSD6 PREX1 LUM TNFRSF10D LOC102724594 CYTH1 CD69 BICDL1 HSPB7 PTPN7 ANTXR1 IKZF1 FAT3 MATK PTPN22 LDB3 C3orf70 HOXB9 SWAP70 IL2RB SLC2A3 EZR PRUNE2 NRIP2 IRAG2 LOXL2 COPS6 PMM2 CXCL13 APOE TFPI ALG14 CPNE7 FKBP2 NFKBID BCL2L11 CD24 B3GNT7 LPP YPEL2 TMED3 ACTRT3 LMNB1 TAL1 NPY1R KCNJ8 NEXN ADH5 MPZL2 FXYD1 THY1 RHOH JPH2 PTPRC HEG1 CNKSR3 WDR76 PPP2R1B SYNPO2 ARRDC3 MYLK DSP GIMAP8 CTDP1 SORBS2 SUSD5 RELB FHL1 CLSTN3 CD7 PRLR KHDC4 RAB15 SFRP1 VCAM1 P4HA2 CACNA1H TRIB1 NBEAL2 RERG SAMD3 DDX21 PLEKHG1 MYH11 RNF125 STK10 IL12RB2 IGFBP6 XCL2 MICAL2 INHBB ZNF335 FABP3 ZCCHC12 IFIH1 COL3A1 BMPR1A PDE8B CWC25 FZD3 SASH3 RIPOR1 MAPKAPK2 SCRN1 RUNX3 JPH4 LEFTY2 SYT9 TNFAIP3 SLC7A6 CAPN6 PSD CYLD DCUN1D3 EVI2B COX6C PDE5A SPN PDPN CHRDL2 SELENOM ELK3 HMGN3 PPP1R13B SLC37A1 REEP1 NOCT BHLHE40 SBNO2 ITM2A FYN FASLG INSIG1 MEIS3 DNAJB9 ABL2 CTSW RAB27A LGALS1 HNMT BEX3 MXRA5 RAB29 PROSER1 PTGER4 TGFB1 NKG7 TIAM1 KCNA5 CKB GJA1 ARID5A STAT4 SLC52A1 ARHGAP9 PARP9 CASP4 PPA2 SFRP2 ACTC1 ZNF587B RERGL PCOLCE ABCG1 MFAP5 CCDC88B RAB23 MAGEF1 ZNF217 PTK2B GALNT17 NAP1L3 TMEM273 HSDL2 UGCG TMEM63B TNFRSF18 KCNAB1 SDE2 IFIT2 ALDH1A1 C11orf24 C12orf75 IFI44 KIF21B INPP5D NTRK2 CDH13 PRF1 IRAG1 RAB34 TPM2 H4C6 CBR1 GIMAP1 NTRK3 POLG GUCY1A1 GZMB NDN RAB11FIP2 STING1 CTSK U2AF1 AQP1 ERI1 DAPK1 KRTAP3-2 PIP4P2 PPP2R2C MSRB3 EMB PCP4 FHL5 SYTL3 ELL IRF8 LCK HAPLN3 IL21R ERFL FYB1 HOXA10 GNLY BAZ1A SRGN NHLRC2 PITPNC1 MAOB CES1 RND1 TAP1 PCDH19 ETS2 CCDC157 IL1B LPXN RRP12 DKK3 NFKBIA ECRG4 TNFSF14 UBL4A SGCD GNG2 HELZ2 ODF2L SH2B3 PPP1R16B RPS27L CAVIN3 CYTIP SLC41A1 CPED1 NASP FMOD CASQ2 EED SLCO2A1 TAGAP STK35 NDUFA1 MAP3K9 CIP2A BMP4 IRS4 LEF1 NDRG1 BEX4 PLCB2 DYNC2LI1 ITK HIP1R TACR1 REC8 STX11 TMC8 SFRP4 DENND5B SGCE CLMP MXRA8 S100A6 CD3E C2CD4B ABCB1 HTRA1 GFRA1 IL1R1 FEM1A GABPB1 CNN1 SMOC2 STX3 ZBTB43 PDE1A DUSP6 TRPC4 BCL10 PTPRE PTN TBC1D9 SEMA3C PRDM1 LUZP1 SH2D1B NCOA7 COL1A2 PPP1R14A XCL1 NME4 CCL3L1 RGS7BP SIX5 CTXN1 FAM241A CD274 PAGE4 WHAMM ANKDD1A SLC25A44 KLHL6 ST8SIA4 MMRN1 EGR2 DDAH1 CCNK ETV3 LRRC8B ZFC3H1 RAB3A MCAM TMEM158 KIF11 ACTG2 MT-ND6 ITIH3 MXRA7 ACAN SBSPON SLA GSE1 TEX15 NCR3LG1 EML4 ZNF267 ILK SLFN13 OMD KLHL13 FGFR2 WT1 VEGFC CD96 SSPN PI15 SHB ZNF836 DIAPH1 TNFRSF10A CUEDC2 DCN KMT2E APLF TGFB1I1 BIRC3 PYGB C8orf88 HSPB6 EPHA3 MTSS2 SDC3 MTRF1L SCOC GPC6 IQGAP2 ATP1A1 PARM1 CD93 MYL6 HLA-E ALDH1B1 LTBP1 ARAP2 KCNMB1 ANO1 IQCN LSAMP CHD7 CDK2AP1 ZBTB2 KDR ADGRG5 IVNS1ABP STK17A FOXF1 SERPINF1 IL7R TMEM14C RCAN2 KLRD1 SSH1 NCR1 PVR MRGPRF FMNL1 ARHGAP24 GCLM LDOC1 MYL9 ADAMTS9 MAFG SLC24A3 PCYOX1 PRDX2 PDE9A IFIT3 HEPH TAGLN MLKL FURIN GUCY1A2 DES CCL5 ZNFX1 SLC26A7 VMP1 MACROH2A2 OASL RAB11FIP4 CNTN1 HELB CD200 ADRA2C TMEM70
Column: 42003_2023_5061_MOESM4_ESM.xlsx-Supplementary_Data_2-SYMBOL
Caption: live SUSD2+ and SUSD2- cells were sorted by flow cytometry. As with our previous results**1**  Supplementary Data 1-7

Genes (814): IL1B COL3A1 INPP5D TMEM273 FGFR2 NRIP2 SLC25A32 LACTB CPXM1 MAOB PALLD SDC3 SH3BGR ERI1 MTSS2 CCDC8 ELOB RASL12 MEIS3 FBXL22 MAP3K20 ELL NDUFB7 STK35 RAB3A LANCL1 ETS2 BICDL1 MLKL MYRIP CTSW MYCT1 ANK3 GPC6 IL27RA CXCL14 LDHB CSPG4 SERPINF1 CD24 VEGFC ACTRT3 TFPI2 CTSF CAVIN3 DAPK1 NHLRC2 TNFAIP3 SLCO2A1 UGCG CD160 B3GNT5 PTPN22 LSAMP LUM MPZL2 NTRK3 ARHGEF6 TNFRSF10A TFPI REL NEXN ARID5A UPP1 OAS2 ZNF217 DSTN TAL1 APOE SLFN12L FLNA PLSCR1 HSPB7 SLC7A1 POLG SSH1 MX1 RASL11B EPDR1 SMOC2 IQCJ-SCHIP1 TIFA INSIG1 CD69 C8orf88 RNF125 STON1 RPS27L RIPOR1 TMEM200A MFAP4 PPA2 SMAD7 CLMP KLHL6 IL7R WDR76 S100A6 MAFG ZCCHC12 CLEC2B PLEKHM1 ZBTB47 DUSP6 KLRD1 NKX3-1 LRRC4 PTPRC DIAPH1 MAP2K3 CALD1 AHR LYZ CARD11 REC8 ETV3 TCF7 ARHGAP24 SYT9 PPP1R16B NOP14 PARP9 TAGAP PIP4P2 CXCR6 HIVEP2 NFATC2 PVR RERG HELZ2 BAG2 IL6 TP53BP2 VMP1 CSKMT TMC8 KCNA5 BEX3 IFIH1 CNRIP1 TMEM63B SUSD6 ZNF324 PTPRE SNX7 CCR6 TAF4B PATL1 PLCB2 DPH6 CACNA1H ISLR TIAM1 PDE7A JPH4 THYN1 GABPB1 FAT3 GNG2 ACKR1 SDE2 STX11 IL4R SYNPO2 FXYD6 CD200 GZMB ANTXR1 SUSD5 ZNF335 ITIH3 SH2D2A TAP1 MSRB3 ARL4C PI15 C12orf75 PCDH19 HADH ANGPTL1 GALNT17 TNFRSF11B PRF1 CCDC88C BEX4 PTGER4 MFHAS1 NKG7 SH2D1A SCOC FNIP2 TPM2 FZD6 HEG1 KRT86 FOSL1 IQGAP2 DES CRYBG1 ABCA2 DIO2 KCNJ8 HLX KLHL13 SLC41A1 RERGL AKAP6 SIX5 CCDC3 STAT4 PRELP DDX56 RGS22 ANO1 XCL1 IGFBP6 CXCL2 IKZF3 NUSAP1 PITPNC1 SAMSN1 SAMD3 FXYD1 ABCB1 ITK EFHD2 ZNF836 TEX15 SNTA1 BIRC3 PRX PCP4 HTRA1 PREX1 RRP12 SACK1G GIMAP8 PSD CCNK ITGAL APOD HIF1A SLC9B2 SEMA4A UBXN10 CRYZ ZC3HAV1 DNMBP HOXB9 OR4B1 FAM171A1 SMC4 SPN NOL4L ST8SIA4 EVI2B PLCXD2 DENND4A PECAM1 LRRC8B CIP2A FLI1 EZR YPEL2 RRAS WT1 CBLB SLFN13 POLI FKBP2 COL1A2 KLHL42 SFRP2 UQCRB CLSTN3 SLA C2CD4B HS6ST1 PPRC1 RCN3 DLC1 CHRDL1 NCR1 IL1R1 LPAR1 CETN2 CHIC2 SHB IFI16 TXK C11orf24 STX2 CNTN1 CEBPG CCDC157 TGFB1 USP36 CD55 CNN1 TBX18 TMEM14C ZNF185 ADRA2C ARRDC3 MYH11 ADGRG3 LCP1 CLIP3 ARL3 ITPRIP XCL2 ATRNL1 ICAM4 H4C1 MET SEMA3C PRDX3 CHRDL2 ITM2A CES1 CPNE7 CUEDC2 BAZ1A CDK2AP1 LDB3 LAMB1 NFKBIA IL2RB NDP RARRES2 CD2 PFN2 PROSER1 ZSWIM6 RAB27A ASPN TRPC4 IL21R HOXA11 ACVR1B TFIP11 PCDH17 KBTBD2 FAM25A CD96 CA12 MICAL2 FBLIM1 CHD7 PIGK ZBTB2 RUNX3 NAP1L3 CD247 LDLR FRZB SGCB PDGFRL NME4 TCEAL3 SELENOM ARAP2 PPP2R1B PCYOX1 CXCR4 CCRL2 LUZP1 NOCT HSPB6 ARHGEF25 FZD3 TPM1 NDRG1 SBNO2 GNLY DENND2D ADAM8 MYL9 MXRA5 PNP EFHD1 EPHA3 CENPF TSLP MAP3K7CL LGALS3BP P4HA2 RCAN1 DPP4 CAP2 RNF19B GLRX FYN TMEM70 SLC43A2 EDN1 CRY1 ZNF551 RAB23 PRDX2 DUSP4 GUCY1A2 FABP3 STX3 PLEKHO2 CDH6 HMOX1 CD93 SGCD PPP1R14A SGCE ODF2L OASL CPED1 SELE EED ANKDD1A SWAP70 TNFRSF10D NRN1 MKX PRKD2 JAZF1 DNAJB9 ACOT1 DACT3 CCL5 ZNF267 MAP3K9 CWC25 FASLG ABL2 ADAMTS4 CYTH1 TNFRSF18 ECRG4 SLCO4A1 SLA2 NPC1 MGP PDZD11 SCRN1 C16orf54 VCAM1 RAB11FIP4 SH2D1B CTDP1 PRKX ARHGAP9 ALDH1A1 SULT1C4 ZBTB5 PDE8B DYNC2LI1 KDR ATPAF1 CAPN6 MATK CD3E ABCG1 PTGFR ZBTB43 RGPD2 SLC7A6 HAS2 IL18R1 ESD SIRT7 SGPP2 FLT1 MTRF1L ATP1A1 PPP2R2C SNUPN KCNS3 PTK2B FYB1 CTXN1 TNS1 COPS7A RIGI SCRG1 ZNFX1 ATP5MC1 RAB31 STK10 PCOLCE NFKB1 ACTG2 FAT1 ARHGDIB BHLHE40 PTRHD1 YES1 BCL2L11 ADGRG1 SLC26A7 ACTC1 CXCL1 ICAM1 KCNAB1 REEP1 PLN IQCN ADAMTS9 INHBB EMP1 BMP4 SLC37A1 LOXL2 MOXD1 CEMIP2 RALGDS CBR1 TGFBI EML4 SEMA5A STBD1 SORBS2 KIF11 RAB34 SLC2A3 IKZF1 PTPN7 PTGS2 KCNG1 LPP CYYR1 NDN OMD CD7 SOD3 GATA3 HLA-B GFRA1 LSG1 GCLM RANBP3L KHDC4 STAT2 BMP2 CDH13 HMGN3 APLF NENF DEF6 S1PR1 PHB1 CKB BCOR CEACAM19 GIMAP7 PDZRN3 RGS7BP EFNB2 SLC52A1 MAP4K1 COX6C SPON1 CRYAB JPH2 RAMP1 PRUNE2 PANK2 RELA ALG14 SH3BGRL LTBP1 TM4SF1 HELB PARM1 CCDC9B EGR2 MXRA7 SLC24A3 TEAD4 SDCBP FOXF1 MAGEF1 ARHGAP25 MFAP5 KANK2 CYLD MRGPRF RCAN2 FHL1 DSP MPZL3 ANKRD42 TSPAN2 HSDL2 TMEM158 PDE4B CNKSR3 KIF21B TCEAL4 ANGPT1 LCK SELP KCNMB1 BCL10 DKK3 NUP210 ELK3 NCR3LG1 SLC25A44 GPR174 SSPN WNT5A MYL6 CYTIP PLCL1 WHAMM CXCL13 LEFTY2 CLIC2 HEPH KLRC1 IRF8 FURIN MMRN1 RAB29 CGAS NDUFA1 PAGE4 UBL4A PARK7 TMED3 TTLL7 C3orf70 SOX7 CASP4 SPRY1 STXBP2 HAPLN3 DDAH1 RAB15 GOLGA8J DENND5B HOXA10 DCUN1D3 PPP1R13B SPOCK2 MAPKAPK2 DDX21 FEM1A FMNL1 ELF1 AQP1 RASSF5 CSRP1 ZNF587B B3GNT7 TNFSF14 CRHBP ALDH1B1 ZNF608 U2AF1 TGFB1I1 IGF1 LEF1 LMNB1 TCAF2 HLA-E ELF4 RAB11FIP2 SYT15B RELB GJA1 SELPLG PMM2 TNFRSF10B CORO1B CCDC88B TNFAIP1 IRAG1 POU2F2 CAPS2 LPXN PLCE1 IFIT2 LGALS1 REEP3 FBLN5 SPAG1 SASH1 JMJD1C CCND1 FGR PLAC9 PTN SFRP4 SYTL3 NFKBID ECM2 ETS1 FMOD LMOD1 TCF23 CCL3L3 IRAG2 FXYD5 STK17B NTRK2 BGN PDPN IL12RB2 ACAN IVNS1ABP GSE1 CTSK PLEKHB2 MXRA8 DCN HIBADH KRTAP3-2 ARHGAP31 PSD4 TBX21 NEDD9 PROX1 ADGRG5 NCOA7 AGTR2 TBC1D9 KIT KDM6B VWF IFI44 CD274 PLEKHG1 TAGLN SRGN TACR1 BCR PRLR TNFSF10 GIMAP1 STING1 SFRP1 KMT2E ACTA2 STK17A CCL21 HNMT PIK3CD EMB PDE9A PRDM1 GUCY1A1 PYGB LOC102724594 RSPO3 ILK RHOH FARSB MYLK CD53 MAP3K8 IL32 HGF SLC6A6 FHL5 ANKRD28 ADH5 NEGR1 SH3BGRL2 TRIB1 TNFRSF1B ZBED11 HIP1R GDF7 EPHA2 F2R GBP4 TM4SF18 KCNMA1 RNF166 ARHGAP45 LGR5 IFIT3 THY1 TPPP3 SH2B3 SBSPON DPP6 NBEAL2 COA5 HMCES MCAM NASP PIK3CG CASQ2 ZFC3H1 PDE1A MACROH2A2 OLFML3 BMPR1A SPRY4 SMIM14 NPY1R CD59 SASH3 LDOC1 PDE5A OTUD4 FAM241A H4C6 PDGFRA TBC1D30 FRK RND1 COPS6 ERFL
Column: 42003_2023_5061_MOESM4_ESM.xlsx-Supplementary_Data_2-Ensembl
Caption: live SUSD2+ and SUSD2- cells were sorted by flow cytometry. As with our previous results**1**  Supplementary Data 1-7

Genes (1912): TCIRG1 ACTC1 EML3 FMOD NFU1 POLG2 NAB1 CYFIP1 FIBIN COX6A1 PMPCB COL4A2 GPATCH4 HCFC1R1 PDZRN4 RTL8A UQCRH LDB3 NONO RETREG3 PSMD8 TMEM9B A1BG MSRB3 TBL1XR1 CHURC1 CSDC2 TSR2 HINT2 WDR45 PPP2R1A CENPB HAX1 CCT8 NDUFS7 EDF1 TIMM44 CSRP1 RAB2A FKBP3 PDE4DIP SENP6 SYNJ2BP NDRG2 SECISBP2L NMD3 CCDC3 CTSF EMC2 ADI1 LAS1L SUMF2 PRRX1 CHCHD7 ZNF362 KRT8 LRPAP1 GTF3C6 PRKAR1A TPRA1 RUVBL2 FKBP4 TUBG2 RETREG2 NAPG ERGIC1 POLR2F ERICH1 STAT6 AKAP1 TPM1 DRAP1 EMP3 ARL6IP4 CCPG1 BSG EDNRA OGA PTPN11 NCK1 NDUFA12 RPL37A RTL8B ANKRD35 RRM1 MRPL16 ERH IL13RA1 TINAGL1 DMD FKBP10 DDX54 TMEM14A GLT8D2 MRPS21 RAD23A TSPAN12 MRPL2 SELENOW CABIN1 PRSS23 TBC1D1 TRIM8 NDUFAF4 BLVRB DPM3 VPS51 INSIG2 MNAT1 COX6C ATP5F1B ETFRF1 MRPS27 NELFE PDE1A HAAO PRDX2 TMEM183A CALM3 TCEA2 HACD4 MRPS35 NDUFV1 PLPBP POLR2C PCGF2 CRYAB MOB2 PDLIM7 TCEAL8 TXNDC15 SNAPIN FSTL1 ANXA1 RSU1 DMPK SLIT3 LPP MARVELD1 RILPL2 HAUS7 ARPC1A ROMO1 TAF3 IARS2 DNAJB6 DMAC1 YWHAH ALDH3A2 PSMC5 CACNA1H RBPMS TNS2 DDT MAGED2 RUNX1T1 RBFOX2 KANK2 TULP3 PPP2R5E PRKAG2 TSPO NABP2 NOB1 TSPAN31 NDUFS4 SNX21 TRIQK NOC2L CYBRD1 TMBIM1 ANXA2 CTDSP2 SELENOP ANAPC15 PTPRA VCL TRIM4 TENT5B ADGRL3 DGCR6L AK5 ZC2HC1A ZNF512 OXA1L TRABD MED21 SH3BGRL TAX1BP1 CLIC4 GPD1L PPP1R12B LIMCH1 CSRP2 CBR1 PDHB CSPG4 NFIB MLH3 NPY1R ZFYVE21 NDEL1 SNCG EHD2 MRPL42 GSTK1 IFTAP BCL7C SOD1 CLIC1 ATP6V0A1 EIF2D PPP1R1A FBL NDUFS8 PTPRG SRF UTRN SSB CISD3 SEC22C CNPPD1 AHCYL1 FILIP1 GPC6 ACO2 LSM10 TIMM50 RUSC1 HES4 OLFML1 POLR2K PSMD4 ZFPL1 HEYL SYNPO EXOC7 MAZ AEBP1 HOOK3 PPIA CHCHD10 ECSIT DPYSL3 CYP4X1 NDUFB2 C1QTNF1 JPH2 GNB4 PCNP TMTC1 LRRC10B CETN3 TRIM3 FDFT1 ATP10A PRPF31 GMPS SMARCC2 NXPH3 CASQ2 FKBP8 PRKCSH ARHGEF12 PLP2 EIF2A AAMP KLC2 IGFBP6 TP53I11 UCK1 CDC50A COA3 TRMT61A ANXA6 ZC3H6 ACP1 RABAC1 ACTB CCND1 CUL4B SNX3 ISCU WTIP RNF187 FOXS1 SEC63 DST TIMM10B RPS21 MMP24OS TEX2 ACTG1 ARAF POMP ACTN1 CPNE3 POLRMT MTHFD2 RAB6A GSTP1 RAF1 TAF9B NELFCD APOOL PSMB7 TOMM20 SMDT1 COL6A2 FOXC2 COL4A1 AK4 SYDE1 NOLC1 FAM13A ALDH6A1 NDUFAB1 TRAP1 USP5 PDZD11 FAM3A FOXP1 CERCAM ARHGAP1 PLEKHH2 TSC22D3 SYTL2 ATP5MJ PTK2 ASCC1 DAPK3 SH3BGR FIS1 MRPL35 SH2B1 TNFSF12 NPTN CORO1C FAM89B QKI PRKAR2A THOP1 CLNS1A HYI CDS2 WDR13 MTUS1 SNAP23 SP100 FRK C22orf39 NDUFS2 PEBP1 GNPAT R3HCC1 JAG1 SYNPO2 MRPS7 UQCRFS1 HMGN2 ERP29 SSRP1 CD82 LGI4 IFT57 REEP5 MGST3 IMP4 FILIP1L ATP5PO AKT3 MOAP1 PES1 BTC EMC4 LRP1 MYL9 CAVIN3 DHRS4L2 CAVIN1 AIMP1 DEK DHPS SPECC1 PPP1R16A HRAS COX7A2 MT1E RBM3 TADA3 CTSO OPTN COXFA4 GLO1 PMEPA1 SGCE MYCBP2 NFE2L1 AKTIP PHKB LSM4 TMEM248 PSIP1 RND3 RHOB GPRC5C SMIM12 VPS37A FUNDC2 ACAT1 TSEN34 SRSF6 COX14 NPRL2 FBXO25 CNIH4 EMX2 PPP1R3C LYPLAL1 FKBP1A NRGN PDGFRB IL17RE NPNT TIMM8B ATP5IF1 PHPT1 NADK2 SH3PXD2A SKA2 RTF2 SF3A1 TIMP3 CES1 METTL5 PSMB4 SSBP3 LONP2 CLPP CYC1 LSM3 PEX19 MDH2 PALLD SORL1 SPCS1 SNX9 UACA VAMP7 ZNF148 SH3BGRL3 BGN SURF1 MYO1D PSMD3 DDX42 ZBTB4 MAGED1 AIG1 CRYZL1 TOB2 EIF4B ARHGEF17 TGFB1I1 KGD4 PLAC9 TRAPPC2L VPS35 TYW3 NPC2 BTG1 DLGAP4 RAB34 MDK SPRYD3 ARF5 DNAJC10 HSDL2 HBS1L ARPC2 SMIM19 APEX1 SDC2 FEZ2 RPL39L TLE4 CLMN ITGB5 PPP1R12A COL6A1 CCT5 PPP5C CHP1 HAPLN3 TMSB10 RMDN1 VIPR2 RRP15 KIAA2013 GOLIM4 ITGA1 ATP5PD CDH13 PHLDB2 HPF1 ESAM FAM228B INPP5A NME3 C1R NRIP2 SLC25A4 C11orf96 JOSD2 PBXIP1 TPD52L2 ICE2 NSMCE1 DGCR2 ERG ANXA11 SSNA1 ACTR1B ARMCX1 PGRMC2 RCL1 ANO6 MYOM1 RNF20 NCS1 RRP8 NUDT2 MRPL11 SLC8B1 SNX2 AMIGO2 KCNJ8 PIGT SERPINI1 FGF13 ARHGAP17 CHM CHRAC1 SUDS3 CWC27 ANXA4 PDLIM1 PRPF8 MGLL RBPMS2 RNASEH2C TMEM147 LGALSL HSPBP1 RSL24D1 CSDE1 PPM1A ALDH2 ASMTL HMGN3 MRPS26 PHC2 CRELD1 COPS9 GLTP PTN LAMA5 EFHD1 EPB41L2 IGSF8 MZT2B PSMB5 MXI1 PARK7 TMEM129 ARID5B PIGK PREPL TIMM9 CIB1 GNG5 PIGS MFN2 LMO4 MRPL4 SLC39A13 NR1H2 METTL26 SELENOM REEP3 FHL1 MAP1B VAMP3 GPC4 RPRD2 NTPCR RGS5 NPR1 IDS SNRPD3 ATP5F1A YIF1A MYO1C NUDT4 UQCRB COMMD1 SPAG7 TNFRSF1A LTA4H CDC37 ACADVL AEBP2 GARRE1 ITIH5 PPP4R3B EIF2B4 TATDN1 MANBAL XTBD1 BTF3L4 DR1 ABI3BP RNF180 XRCC1 HIBADH SLC25A1 ZNF358 RXRB EIF3H UBE2H ADIRF CAT COPS6 PLEC FABP3 RNF152 PGAM1 CFAP36 INPP5B SKAP2 COX6B1 DYNC1I2 SMARCA1 PMM1 PTMS CHCHD2 FBXW5 DNAJC19 CPSF7 PPIL4 RRAGA EIF3I RHBDF1 DTNA ADD1 INSR SCCPDH SNX17 RCAN2 LETMD1 ATP5MK MRPL19 CPT1A MAP3K7CL TOMM22 FBXO32 VAMP2 ECM2 NUDC PYGB STRN3 TMEM120A PDCD10 PRMT2 FAM162A DLST TMSB4X PRDX3 BANF1 LTAP1 SCOC MARCKSL1 AAAS CYSTM1 CRTAP CHD2 SMTN ITGA3 CCT4 MRPL55 LTBP1 PRKAR2B TTLL7 ARF6 RASSF3 ACTR6 ERGIC2 RCAN3 PINK1 PIP4P2 COX17 PWP1 UBA2 BRK1 ATP5MC3 ITPK1 DTWD1 RWDD1 CEBPZOS HS1BP3 COX11 COQ7 VIM ACTR1A RTL8C PTMA MRPL3 C1QBP FBXL3 FARP1 RIMKLB IFRD2 PHLDA3 SNRPA CARHSP1 CEBPB ALKAL2 CETN2 C11orf58 INF2 MPRIP PPP2R5A IDH3B UQCR10 RAB11B TMEM18 HAND2 TSLIG1 TNPO3 TOLLIP UFM1 NFIX MDH1 SIN3A SLC9D1 GSTA4 SYNM DRG1 RERG CCNDBP1 PTP4A3 MKRN1 NDUFAF8 INPP4B NDUFB5 TM4SF1 NDUFS6 ZCCHC17 THBS2 SLC20A2 CSGALNACT2 BPNT2 DCTN2 RIC8A JAM3 UROD ROCK1 MRPS34 CDC42SE1 AURKAIP1 ABTB1 PDCD5 TSPAN8 EDIL3 MRPL51 DYNLRB1 PRDX6 CD44 IVD GLMP PDLIM5 AP2M1 CBX7 SNX7 PDHA1 KTN1 PCSK7 UBE2D4 DDA1 ANXA7 TNFAIP8 VAPB FLNA IAH1 RAB11FIP2 INMT SF3B2 CHID1 COL14A1 MECP2 SCPEP1 EVI5 CD99L2 SLC7A2 KIF13A ATRAID ZFHX3 PFN1 CD74 MAGEF1 ATXN10 PPDPF NIPSNAP2 CENPX FOXK1 ANGPT1 MKRN2 MINDY2 EPS8 NENF PSMC3 COPB2 RRAS VPS26B LGALS3BP SIVA1 CAPNS1 DDB1 AMFR SLC44A2 PRELID1 NEK7 DDX1 SF3B6 APLP2 SEC31A EI24 ISCA1 CBY1 SCRG1 DCTN3 DNASE2 TPM2 MLF2 AIF1L TXN2 HADHB ZC3H13 FBXO8 RING1 PPP1R14A ZNF428 NAXE HRC TBL1X ANGPTL1 MYL6 COPZ2 PFN2 TRAK2 HSD17B10 TBX2 ESD JTB CEP70 ERBB2 MRPL33 EPDR1 ZDHHC4 FHL5 MEA1 PIN1 ZSCAN18 RPL23A MYG1 PCMT1 HIP1 LAMC1 BTN2A1 RAB7A OSTM1 OTUD5 NTRK2 TRIP6 CALD1 RAP1B MRPL37 SERPINF1 CBX5 SUN2 NT5DC3 PLPP1 CYFIP2 SLC38A1 HK1 COL8A2 ZNF532 TMOD1 TRA2B BCL2L1 SUCLG1 BMPR1A APPL1 TCEA3 ZNF207 EFEMP2 LDAF1 ZFAND1 TMEM25 VDAC2 RBM42 ELOB PIP4K2A PPCS GPX3 UBE2E1 TMEM109 BOD1 MOB3B TECR ASB8 SERPING1 TOMM7 MAP7D3 SUSD2 ENO2 FBXL5 DYNC1LI2 SGTA RNF14 MYOCD DDX6 SUGT1 LRP10 ID4 NOL3 CD46 FBLIM1 ITGA7 THSD4 SEC23A ALKBH7 TCEAL4 NCAPH2 GIGYF2 NDFIP1 SERGEF GFUS IFI27 CD164 KCNMA1 ATP5F1D SMARCA5 TMEM43 PDE3A MTFR1L NDUFV3 RSL1D1 DSTN PEF1 PTGIS XPA HIGD1A SLC29A1 SLC25A37 CFL2 RAB1B EEA1 PPP1CA UQCR11 SUMO2 CTDSP1 UQCRQ MKX KRT18 ECI1 HOPX KAT6B MYH9 PSMB6 RALBP1 UBE2G2 BAG1 NME4 PTEN NIPSNAP3A SOD2 GAS6 PRPF40B ARVCF URI1 WDR1 RAB28 NOL7 OAZ2 PDLIM3 SFXN3 GOT2 THAP4 PAFAH1B2 CTSA ABI2 ARHGAP10 COX7A2L OLFML2B GRHPR MRPS18B CUEDC2 AHCY PPIE PLEKHA4 CNN2 RASGRP2 USE1 TOX4 B3GALNT1 MAP9 CD9 RCHY1 GJA4 IMMT NET1 SNRPC UQCRC1 COPS4 ZNF580 NDN SPOPL HIRIP3 STK11 TUBA1C UBL5 MICU3 CEP20 CAPN1 EXOC5 MRPL32 AP1M1 NEXN SPRYD7 SKIL TBCA AVPI1 ATL3 TASP1 KLHL42 CDC73 RAP2A POLDIP3 OGFOD1 VTI1B WTAP GTF2H5 ADH5 SETD3 EXOC3 ZCRB1 PLXNB1 CEP89 CUTA NDUFB11 FKBP5 ACSS3 DNAJB14 ABHD2 DYNLT1 CCDC6 C9orf78 FOXC1 PRKACB MACROD1 OAT GYG1 S100A4 IGFBP5 ESF1 DNAJB12 MICAL2 MAFK PCGF5 PER1 CXXC5 CPED1 FYCO1 SPAG16 IK MAP2 HAGH MRPL52 FEZ1 GUCY1A1 SART1 CHMP2A MCM3 PRNP MSRB2 PKIG TPGS2 NDUFA6 ARLN LDOC1 PER2 COBLL1 MRPL9 LSM14A PSMA7 PCBD1 SRM UNC45A SPEG PSMC1 PKM AHDC1 FAM162B RAB3GAP1 NFIC ASPN RAB5A HYPK HDAC5 CHTF8 MEF2D COL18A1 RERGL RIN2 BCAM TIMM13 TTC14 LAMB2 TMED3 FN3KRP NT5DC2 OSBPL9 CALCOCO1 TEAD3 PNPLA8 CASP8AP2 GAMT INHBA C8orf33 HRH2 YY1AP1 WWP2 BBX ESRRA NDUFAF2 SELENBP1 ISLR GNB1 LANCL1 POLR2J DCTN1 GMPR2 CYB5R1 PHYHIP RDX FN3K LEPROT TMEM237 ANTXR1 PRKAG1 LIN7C PSME1 SLC48A1 CHPF SMIM20 PITPNB FLII STK38L COL1A2 FBXO17 EIF3M MRPS9 NUCKS1 ATP5PF RASAL2 HADHA XPO1 PDZRN3 MPST ASH1L NBR1 CCNI MICAL1 A4GALT CCDC107 MSN EFR3A KLHDC3 RPL22 TSPYL1 MRPS23 SGCB PA2G4 LHFPL6 CAMK2G TMEM181 FZD1 PELP1 CAMKK2 PSMB3 LNPK ASPH GDI1 MRPL49 BAD KCNAB1 ITGA8 NAAA ROGDI SDHB GNB2 EIF3E NSL1 SREBF2 ARHGEF25 RALY ECHS1 SLC44A1 ABCC9 TAOK3 PPP2R2B FAHD2A CCDC102A TLN1 ELN UBE3A MT1M NDUFA5 ACTN4 WFDC1 BCKDK FOXN3 HINT3 MYH11 STAMBP MSRB1 ANAPC11 EBNA1BP2 SNRPD2 NT5C3B COX5B TRABD2B SLC27A3 IMPDH2 CASC3 MPG C18orf32 RBMS3 SRP9 TCF25 BCL6 MAP4 CLTB PPP1R7 LSM5 VAMP4 COXFA4L2 CHLSN UBN2 IPO5 PDAP1 MRPL40 GSTM4 PCYOX1 GLG1 MMADHC NSFL1C CKMT2 OLA1 MAP3K13 EIF3D FRA10AC1 MEF2C ZEB2 MAP3K20 SORBS2 HSPB8 NDUFAF3 NUTF2 PPP1R14B SOD3 NDUFB9 MIF4GD CHMP1B NTRK3 TOR1AIP1 ATAD1 RPS19BP1 NCKAP1 PKD2 BLVRA RPS27L ALDOC SMARCD3 FBLN7 MRPS14 ZBTB38 DAG1 ENAH OBSL1 BAG6 CPE PICALM TWSG1 CAP2 EIF3K MRPL34 WBP11 NTN4 MGMT SUSD5 CFAP97 CINP THRAP3 LTBR MRPL45 UBE2D2 PLEKHJ1 SNTA1 ERVK3-1 EIF3F NEO1 SMARCC1 RCC1L NUPR1 IFT81 CORO6 LAMTOR4 CCNG1 CCDC112 COMMD6 GNG12 B2M TUSC2 GREM1 SPTBN1 ACKR3 SIGMAR1 PIK3IP1 GPN3 RAP1A PURA CKB PFKL PGM5 PLRG1 CDH6 KCNMB1 SSBP1 NDUFS5 NQO2 ATP5F1C SLC39A6 GATM MRPL28 NAP1L3 SNU13 PSMD2 PLEKHG3 TMEM50A GUCY1B1 LTBP3 CD2BP2 AKT1S1 NHP2 CAPZB SLC25A11 JAK2 TPPP3 TRDN STUB1 MYO1B ESYT2 ELOC PSMF1 IRF2BPL AIP C12orf57 PACSIN3 NTF3 EPAS1 WWTR1 SLC2A4 PYGM DHRS7 OSTF1 SUPT4H1 NFYB MXRA7 PFKM PMVK UFL1 NT5C PABIR1 PRKRA COPS8 STX8 NUDT3 SLMAP ZNF703 TIMM10 NOTCH2 MCRIP1 UBQLN2 RHOA FAF1 RNF5 IDH2 ZCCHC7 VPS37C STOML2 ATPAF1 MYLK DUSP3 OST4 SUPT16H CCNL2 FAM120A SLC27A5 AJUBA PHGDH PPP3CB CDC5L HTRA1 GLRB NINJ1 TMEM245 WASHC1 LIX1L SORBS3 FCHSD2 TRAPPC1 RGS6 ALDH1B1 SPCS3 HMG20B MRPL20 GPS1 RAB5B NR2F2 GPAA1 PAIP1 EID1 JUN TSC22D1 HDAC3 THYN1 TSPAN3 AXL MRPL24 PNMA1 TAF6 RFXANK TTC3 NUP54 GTPBP8 DNAJB2 ME2 PCBP2 CAMK1 MAN1B1 PRDX5 GPC1 AOC3 CCT7 NDUFB4 RAB11A GLIPR1 SETBP1 LIMS1 LYRM7 PHF1 RGS3 INAFM1 SERF2 HIKESHI ALKBH5 KCNA5 COL16A1 MOCS2 SBDS AATF PHB2 ZNF704 UGP2 ATP6V0E2 PLN CRTC3 CHMP3 XRCC5 AAMDC SSPN CAV1 NDUFA3 ISYNA1 RASL11A GADD45GIP1 SSH3 MAGEH1 SAMM50 COX20 CAMLG SPOP AVPR1A BECN1 NDUFS3 ZFR GPX4 RBM17 AQP1 CAV2 UBE2M ABRAXAS1 C1QTNF7 MCAM MRFAP1 APBB1 HADH C1orf54 NKD1 MINDY3 LRPPRC ELAC2 SLAIN2 CBX6 JMJD8 GSTM3 CDIPT IDH3G C1orf198 RNF41 ETFA FXYD6 HDDC2 TRIM47 LRRC47 CORO1B POLD2 YWHAQ EIF4EBP2 POLR2E PGF ABR FSTL3 PDK3 PLS3 COX7A1 PLCD1 ZNG1A PARM1 ACTR10 MRPL43 FXYD1 CLSTN1 PAWR HMGCL NR3C1 MIB1 BLZF1 GNAS TANK RARRES2 CERS2 LBH QDPR MMGT1 GPNMB USP11 CREB3 CCDC124 MLEC IGF1R UBE2V2 PRPF6 SLC22A3 RPS25 DBNL IGFBP7 WASF2 TBCB NDUFB1 TMEM38B PHF5A NDUFS1 UQCC5 NDUFA10 TGFB2 NOTCH3 ITIH3 PACSIN2 P2RX1 MTMR11 DAAM2 NDUFB7 SLC38A2 FAM204A KANK3 SNX18 CYB5R3 DYM MAP2K7 RPL14 RMND5B CDK18 CRIM1 ENSA COPRS CARD19 ERI3 EMC10 C19orf53 MRPS15 COX7B ATP5MG HEY2 YAP1 VWA1 COX8A SLIRP ITGBL1 RNF181 FMO2 RPRD1A ARL1 FGF1 TPD52L1 HIBCH CDKN2C VPS72 BIRC2 PLXNB2 SBSPON ECH1 CPQ GABARAP EIF5A CIZ1 SEM1 CNBP LDHB MFAP4 TRIP10 RNF167 EBAG9 UBXN6 ASAP2 NOA1 MYOZ1 DTX3 UFSP2 TSEN15 VEGFB EMD EIF2B2 HNRNPUL2 AKR7A2 NAF1 ANAPC16 ATP5MC2 PDGFA GMCL1 NDUFB6 ARHGEF10L NDUFA1 HABP4 GHITM EPS15 SLC25A24 PSMB10 BCAT2 SYS1 ZBTB16 CRIP2 CNN1 ZBED11 EIF4H KCTD10 AMOTL2 GOLM2 HSPB7 RGL3 COX7C SGCA DKK3 PPA2 ITGB1 EMC7 NDUFB10 ITFG1 TALDO1 CPSF6 C1QTNF2 ATP6V1E1 MRPL10 SCYL1 EIF2S3 A2M TSTD1 ACTA2 GPR20 SORBS1 ARF3 HSPB6 PEX2 CSTB CES2 PARP10 SDHA GTF3A TMEM14C TCEA1 THRA ATN1 OTUB1 ANKRD40 TIMMDC1 TXNL4A MAN1A2 S100A6 APEH XAB2 TRAF5 RNASET2 TNC LITAF MIER1 TRAPPC2 ROCK2 ANP32B CAPZA2 EFCAB14 KPNB1 ESYT1 ZNF644 NFIA SUCLA2 PPT1 PJA2 MFF FRMD4A AKIRIN2 RPL36AL SSBP2 VASN NBL1 ADARB1 ENDOD1 SULF1 NDRG3 ARHGEF7 ILK SAE1 MFGE8 ASH2L MRGPRF NDUFA2 PDE5A SEL1L2 UBXN1 TMED4 THOC7 SLC2A4RG VDAC3 REPIN1 RASL12 CCT6A PHB1 PPP1CB GUK1 CAB39L TAGLN KCNS3 RAB13 TUFM CRIP1 COPS7A FAM219B PRELP GRN MAF1 HACD1 DDAH2 MTHFD1 PDK2 NAP1L4 MTX2 NSA2 ARHGAP5 SORT1 YIPF2 FERMT2 C12orf75 DACT3 LURAP1L SLC12A4 VPS45 TMEM47 FRZB LMOD1 FAM76A AKAP6 SNF8 GOLGA2 DIXDC1 MZT1 MRPL41 ARL3 RMND1 STX4 RER1 C6orf89 TMEM106C GTF2F1 MIMS2 CAP1 DMWD ATP5PB KANK1 ING4 KAT5 EZH1 ATP5ME HIF1A SHARPIN CD99 UBA1 CD81 SMC1A RHOG SLX9 MIF NT5DC1 VPS28 MAP1LC3A MTR PNKD EIF3L CALM2 SLC22A17 PGAM2 PUF60 DBI TRMT112 ARMC1 POLR2I IGBP1 SMIM10 SAR1B PQBP1 AKR1A1 RAD51C CD151 SMIM30 XRCC6 KIF1C SNX12 PRKG1 RRAD IRAG1 EHBP1L1 ATIC UQCRC2 SUN1 PRKDC SZRD1 EIF3G TTC1 PGM1 HSF1 TSR3 RSF1 RNH1 ANP32E PMP22 PDGFC CCT3 MT1X SLC35F5 KDELR1 SUCLG2 UBE2E2 BCL2L13 ANO1 SURF6 CMPK1 SAT1 EIF3B GLRX5 NGRN DNAJB5 ETFB SDHC RHOQ PLA2G12A ZMYND11 RHOT1 PRMT5 MAPRE2 TNS1 DHRS3 ARMCX2 MTURN PTGIR NUDCD3 EBF1 B4GALT1 NDUFB3 LOXL1 SYNGR2 MRPL54 FADS3
Column: 42003_2023_5061_MOESM4_ESM.xlsx-Supplementary_Data_4-ENSEMBL
Caption: live SUSD2+ and SUSD2- cells were sorted by flow cytometry. As with our previous results**1**  Supplementary Data 1-7

Paper: PMC10317972
